Gene lists read by software from the paper's tables and supplementary files (Rummagene). Names were converted to human gene symbols, whatever the organism studied; row order is not kept.

Genes (15): CD14 CD19 CD274 CD33 CD4 CD7 CD8A FUT4 GATA3 IL17A IL2 IL22 PDCD1 PTPRC TBX21
Column: 41467_2024_45216_MOESM1_ESM.pdf-3-Target

Paper: PMC10834488
